Paper: PMC11949428
Gene lists read by software from the paper's tables and supplementary files (Rummagene). Names were converted to human gene symbols, whatever the organism studied; row order is not kept.

Column: glae251_suppl_supplementary_material.docx-0-Biomarker; glae251_suppl_supplementary_material.docx-1-Unnamed_0
Genes (16): ADAMTS13 CCL5 GDF15 ICAM1 IL7 MMP1 MMP2 MMP7 MMP9 MPO SERPINE1 SOST SPP1 TNFRSF1A TNFRSF1B VEGFA

Column: glae251_suppl_supplementary_material.docx-0-Alias
Genes (14): ADAMTS13 AGER CCL11 CCL18 CCL2 ICAM1 INHBA MMP2 MMP9 SOST SPP1 TNF TNFRSF1B VEGFA

Column: glae251_suppl_supplementary_material.docx-2-Unnamed_0; glae251_suppl_supplementary_material.docx-3-Unnamed_0; glae251_suppl_supplementary_material.docx-4-Unnamed_0; glae251_suppl_supplementary_material.docx-5-Unnamed_0
Genes (16): ADAMTS13 CCL2 CCL5 ICAM1 IL7 MMP1 MMP2 MMP7 MMP9 MPO SERPINE1 SOST SPP1 TNFRSF1A TNFRSF1B VEGFA
